Paper: PMC12534850
Gene lists read by software from the paper's tables and supplementary files (Rummagene). Names were converted to human gene symbols, whatever the organism studied; row order is not kept.

Column: jamanetwopen-e2538198-s001.xlsx-eTable_3-Cardiology_cohort
Genes (110): WDR11, NOTCH2, G6PD, ATP7B, MYO7A, OTOGL, MYH14, NF1, PHEX, ACTG1, CFTR, PHKA1, FGFR3, PKP2, KCNH2, COL1A1, PROS1, EYA4, RTEL1, ACTA2, USH2A, KCNQ4, KCNE1, F9, WFS1, HBB, FBN1, HMBS, PRKAR1A, PROK2, CRYM, DMD, TPM1, ELN, SLC26A4, SLC52A1, SMAD3, KITLG, F8, RPS10, TNNI3, TNNT2, MYL2, SYT2, MYH11, TECTA, ARSA, GBA1, ATP2B2, CHRNA1, SIX1, ABCD1, HESX1, RET, MYH7, DSP, VWF, TCF12, PROKR2, LDLR, LMNA, OTC, PTPRQ, TGFBR2, GNAS, TMC1, SCN4A, MYO6, COL11A2, APOB, FGFR1, GREB1L, CHD7, SLC22A5, CHRNE, COL3A1, MYBPC3, LHX4, RYR2, TGFBR1, DIAPH1, GJB2, COL1A2, SLC12A2, MMACHC, MYH9, PLN, GLA, JAG1, MC4R, PAX8, DOK7, IDS, BTD, COL11A1, MYL3, CASQ2, SCN5A, GCK, DSC2, CYP21A2, KCNQ1, TMEM43, GALNS, PCSK9, GCM2, APC, KCNJ11, SMAD6, TBC1D24

Column: jamanetwopen-e2538198-s001.xlsx-eTable_4-Gene_Chromosomal_region
Genes (13): G6PD, OTOGL, COL11A2, TNNT2, PROKR2, LHX4, TGFBR1, BTD, CYP21A2, KCNQ1, F8, MYL2, SCN5A
